Paper: PMC7315067
Gene lists read by software from the paper's tables and supplementary files (Rummagene). Names were converted to human gene symbols, whatever the organism studied; row order is not kept.

Column: MBSEH-52-71.nxml--Gene
Caption: of impairment in the development or function of beta cells or beta cell destruction (**Table 1**)  Monogenic subtypes of neonatal diabetes mellitusAbnormal pancreatic developmentPLAGL1ZFP57PDX1PTF1AHNF1BRFX6GATA6GLIS3NEUROG3NEUROD1PAX6Abnormal Β-cell functionKCNJ11ABCC8INSGCKSLC2A2(GLUT2)SLC19A2Β-cell destructionEIF2AK3IER3IP1FOX3PWFS1
Genes (19): INS, WFS1, PDX1, IER3IP1, PTF1A, RFX6, HNF1B, ABCC8, SLC19A2, GATA6, GCK, ZFP57, KCNJ11, NEUROG3, PLAGL1, NEUROD1, PAX6, GLIS3, EIF2AK3
